Paper: PMC5524348 (part 1 of 2)
Source: Rummagene, which extracts columns of genes from supplementary tables. Genes are given as human symbols even where the study used another organism, and not in the table's order.

Column: pone.0181667.s005.xlsx-ER_Stress-IntAct
Caption: from IMEx-curated databases in the ER stress and inflammation networks (for more details, see **S5 Table**)  Loci derived from IMEx databases.(XLSX)  Click here for additional data file
Genes (303): AAK1, ABCF3, ABL1, AGO4, AHNAK, AKT1, AMOTL2, ANO3, APC, APH1A, APP, ARAF, ARRB1, ARRB2, ASB7, ATF2, ATF4, ATF6, ATF6B, ATPAF2, B2M, BAD, BAG2, BAG6, BATF, BATF3, BAX, BCAR1, BCL6, BFSP2, BLK, BPGM, BRAF, BRINP1, BTRC, CAD, CALR, CALU, CASP8, CAV1, CCDC106, CD40, CDC37, CDK6, CDKN2AIP, CEBPB, CEBPG, CEP72, CFTR, CHM, CKAP4, CKAP5, CLU, CNTRL, COPS5, CPS1, CPT1A, CREB1, CREB3L3, CREBBP, CRTC3, CSE1L, CSNK2A1, CTNNA1, DBP, DCC, DDC, DDIT3, DDX24, DERL1, DGCR2, DISC1, DNAJB1, DNAJB11, DNAJB4, DNAJC10, DPYSL5, DRC12, DVL2, EBP, EDC4, EEF1D, EGFR, EIF1B, EIF2A, EIF2AK2, EIF2AK3, EIF2S1, EIF2S2, EIF2S3, EIF4G1, EIF4G2, ELF3, EMSY, EP300, EPB41, ERBB2, ERBB3, ERG, ERN1, ESR1, ESR2, F2, F8, FAF2, FASN, FCHSD2, FKBP7, FN1, FOS, FOSL2, FUS, GABARAP, GABARAPL1, GABARAPL2, GBA1, GCC1, GHITM, GOLGA1, GOLGA8F, GPS2, GRB2, H2AX, HAUS7, HDGF, HELLS, HEMK2, HK3, HNRNPA1, HNRNPA1L2, HNRNPA2B1, HNRNPA3, HNRNPAB, HNRNPD, HNRNPDL, HNRNPH2, HSD17B14, HSP90B1, HSPA1A, HSPA4L, HSPA5, HSPA8, HSPB1, HSPD1, HSPH1, HYOU1, ID2, IKBKB, IKBKG, ING3, IQCB1, ITGB3BP, JUN, JUNB, KHDRBS1, KIF20B, KLF16, KNSTRN, KPNA2, KRT14, KSR1, LAMA1, LDOC1, LIMK2, LMNB1, LMO2, LYAR, MAP1LC3A, MAP1LC3B, MAP2K1, MAP2K7, MAP3K1, MAP3K14, MAP3K3, MAP3K5, MAP3K7, MAP3K8, MAP4, MAPK13, MAPK6, MAST3, MBTPS1, MCMBP, MDM2, MLH1, MPZL2, MTNR1A, MTNR1B, NCOR2, NDC80, NDRG1, NFKB2, NFKBIA, NFKBIB, NFKBIE, NFYC, NNMT, NPHP4, NR4A1, NUCB1, NUP62, OS9, PAK2, PALLD, PAWR, PDE3A, PDIA5, PDIA6, PELI2, POLR1D, PPIB, PPP1CC, PPP2R2B, PPP4R4, PRKAA1, PRKCSH, PRKDC, PRMT2IP, PSMC5, PSME3, PTCD3, PTEN, RAF1, RAPGEF6, RCN1, REL, RELA, RELB, REPS1, RFWD3, RIOK3, RIPK1, RIPK3, RNF40, RPS6, RTL6, RXRB, SDF4, SEL1L, SET, SH3BP4, SIRT1, SIRT3, SLC33A1, SMG1, SNAP29, SNAPC5, SNCA, SOD2, SOST, SPART, SPOP, SREBF2, SRPK2, STIP1, STK4, STMN1, STUB1, TAB1, TAB2, TAGLN2, TANK, TAOK3, TAP1, TBK1, TCTN1, TCTN2, TCTN3, TEDC1, TEPSIN, TFG, TGM2, THBS4, TIMM13, TMEM216, TMEM263, TMEM62, TNFRSF10D, TNFRSF1A, TNFRSF1B, TNFSF12, TP63, TRAF2, TRAF6, TRAFD1, TRIB3, TTR, TXNDC11, UBA5, UBL4A, UBQLN4, UGGT1, UPF1, USP7, VCAM1, VPS37C, WFS1, XBP1, XPO5, XRCC3, ZBTB25, ZC3H14, ZNF212

Column: pone.0181667.s005.xlsx-ER_Stress-MINT
Caption: from IMEx-curated databases in the ER stress and inflammation networks (for more details, see **S5 Table**)  Loci derived from IMEx databases.(XLSX)  Click here for additional data file
Genes (64): A2M, ACLY, APOD, ATF4, ATF6, BCL2, CALR, CANX, CDC5L, CDK2AP2, COP1, CREBZF, CSNK2A1, DERL1, DMKN, DNAJB11, E2F3, EIF2A, EIF2AK2, EIF2AK3, EIF2S1, EIF2S2, EIF4G2, ERN1, FANCC, FOXK1, FOXK2, HFE, HM13, HSP90B1, HSPA5, JAG1, JUN, LRIF1, MAPK6, MBTPS1, NEDD8, NFKB1, PARG, PDIA2, PDIA3, POLR2C, POLR2E, PRKCA, PSMA5, PSMA6, PSMA7, RNF139, SEC61A1, SH3TC1, SMARCB1, SNW1, STK40, SYVN1, TNFRSF14, TNFSF11, TP53, UBC, VIM, WFS1, XBP1, YWHAB, YWHAZ, ZBED8

Column: pone.0181667.s005.xlsx-ER_Stress-HPIDB
Caption: from IMEx-curated databases in the ER stress and inflammation networks (for more details, see **S5 Table**)  Loci derived from IMEx databases.(XLSX)  Click here for additional data file
Genes (29): ATF2, ATF3, ATF4, ATF6, ATF6B, ATF7, BACH1, BATF, BATF3, CEBPA, CEBPB, CEBPD, CEBPG, CREB1, CREB3, CREB3L3, CREBZF, DDIT3, DNAJB11, FOS, FOSL2, HLF, HSPA5, JUNB, MAF, NFE2L1, NFE2L3, NFIL3, XBP1

Column: pone.0181667.s005.xlsx-ER_Stress-UniProt
Caption: from IMEx-curated databases in the ER stress and inflammation networks (for more details, see **S5 Table**)  Loci derived from IMEx databases.(XLSX)  Click here for additional data file
Genes (7): ATF4, DAPK2, DAPK3, DDX3X, EIF2S1, HSPA5, SNW1

Column: pone.0181667.s005.xlsx-Inflammation-UCL-BHF
Caption: from IMEx-curated databases in the ER stress and inflammation networks (for more details, see **S5 Table**)  Loci derived from IMEx databases.(XLSX)  Click here for additional data file
Genes (43): A2M, ACD, ACVR1B, ADAMTS12, ADAMTS7, AP2B1, APOA2, APOA5, APOB, APOC2, APOE, BTK, CPNE2, CPNE3, CTNNB1, DAB2IP, DNMT3A, FKBP1A, GSK3B, LDLR, LDLRAP1, LRP1, LRPAP1, MAP2K3, MEF2A, PITX2, PLCG1, POT1, POU5F1, PRKCB, PRKCE, PTEN, RGS3, SMAD6, SMAD7, SOAT1, SORL1, TERF1, TERF2IP, TINF2, UGT1A7, WAS, WWP2

Column: pone.0181667.s005.xlsx-Inflammation-HPIDB
Caption: from IMEx-curated databases in the ER stress and inflammation networks (for more details, see **S5 Table**)  Loci derived from IMEx databases.(XLSX)  Click here for additional data file
Genes (65): APOE, ATF1, ATF2, ATF3, ATF4, ATF7, ATP5MC2, BACH1, BATF, BATF3, C7, CADPS, CADPS2, CASP8, CD46, CEBPG, CEP120, CREB1, CREB3L3, CTSB, DDIT3, DHCR24, FADD, FKBP1A, FKBP1B, FOS, FOSL2, IKBKB, IKBKE, INPP4B, IRAK1, IRF3, IRF7, JUN, JUNB, JUND, LTF, MAFB, MAPK7, MAPKAPK3, MAVS, MYD88, NFE2L1, NFIL3, NOD1, PCLO, PICALM, PIK3C3, PIK3CB, PKN2, PSMA4, PYCARD, RASAL2, RYR2, SMURF2, SNRNP200, STING1, SUGT1, TAB1, TAB3, TBK1, TLR2, UBE2D2, VTN, YBX1

Column: pone.0181667.s005.xlsx-Inflammation-I2D-IMEx
Caption: from IMEx-curated databases in the ER stress and inflammation networks (for more details, see **S5 Table**)  Loci derived from IMEx databases.(XLSX)  Click here for additional data file
Genes (62): ADRA2B, ANXA1, ATF1, ATF2, CDCP1, CXCR4, DNMT3B, ENAH, ESR1, FADD, FLOT2, GLI1, GNAQ, GSK3B, HDAC1, HRAS, IKBKG, ITCH, ITGAX, ITGB2, JUN, LTBR, LTF, MAPK1, MAPK14, MAPK3, MAPK9, MUC1, NEDD4, NFKB2, NFKBIA, NR1H4, PIK3CD, PIK3R1, PLK1, PML, PRKCD, RAB26, RARA, RB1, RELA, RIPK1, RIPK2, RNF11, ROCK2, RPS6, RPS6KA1, SCRIB, SMAD2, SMAD3, SMAD7, SMURF2, STAT3, SYTL5, THRB, TLR2, TLR4, TRAF3, TWIST1, VASP, WWP2, ZG16B

Column: pone.0181667.s005.xlsx-Inflammation-InnateDB-IMEx
Caption: from IMEx-curated databases in the ER stress and inflammation networks (for more details, see **S5 Table**)  Loci derived from IMEx databases.(XLSX)  Click here for additional data file
Genes (69): BCL10, BTK, C3, C5, CAMLG, CAPN1, CARD9, CASP8, CD28, CD40, CD46, CD74, CHUK, CREBBP, CUL1, CYLD, DOCK8, EHMT1, FPR1, HLA-DMA, IKBKB, IKBKE, IKBKG, IL1B, IRAK1, IRAK4, IRF3, IRF7, ITCH, JAG1, LCK, LCP2, LYN, MAFB, MAL, MALT1, MAP3K14, MAP4K3, MAPK3, MAVS, MYD88, NFKBIA, PELI1, PELI3, PIN1, PLCG1, PRF1, PRKCQ, PTK2B, PYCARD, RELA, RIGI, RIPK1, RPS3, SETD6, SRC, STK39, TAX1BP1, TBK1, TESPA1, TIRAP, TLR4, TNF, TNFRSF13B, TNFRSF17, TRAF6, UBE2D1, USP25, ZC3H12A

Column: pone.0181667.s005.xlsx-Inflammation-MBInfo
Caption: from IMEx-curated databases in the ER stress and inflammation networks (for more details, see **S5 Table**)  Loci derived from IMEx databases.(XLSX)  Click here for additional data file
Genes (8): ITGB1, ITGB2, ITGB3, LYN, PLCG1, PRKCA, SDC4, TRIP6

Column: pone.0181667.s005.xlsx-Inflammation-MINT
Caption: from IMEx-curated databases in the ER stress and inflammation networks (for more details, see **S5 Table**)  Loci derived from IMEx databases.(XLSX)  Click here for additional data file
Genes (2393): A2M, A2ML1, AASDHPPT, AATF, ABCD3, ABCE1, ABCF1, ABCF2, ABCG2, ABHD17A, ABI1, ABL1, ABR, ABRAXAS2, ACAA1, ACACA, ACAD11, ACADM, ACAP3, ACBD3, ACHE, ACLY, ACOX3, ACP3, ACSL3, ACTA2, ACTB, ACTBL2, ACTG1, ACTL6A, ACTN1, ACTR1A, ADAM15, ADAM17, ADAM19, ADAMTSL2, ADAMTSL4, ADAR, ADARB1, ADCYAP1, ADD1, ADD3, ADGRL2, ADNP, ADRB2, ADRM1, ADSL, AFDN, AFG2B, AFG3L2, AGAP3, AGO1, AGO2, AGR3, AGTR1, AHCY, AHCYL1, AHSA1, AIFM1, AIMP1, AIMP2, AK2, AKT1, AKT1S1, ALAS1, ALDH18A1, ALDH1B1, ALDH2, ALDH5A1, ALDH7A1, ALDOA, ALDOB, ALKBH5, ALOX12B, ALOX5, ALPI, ALPL, ALPP, ALYREF, AMBP, AMOT, ANAPC10, ANGPTL4, ANKHD1, ANKRD17, ANKRD24, ANKRD26, ANKRD42, ANP32A, ANP32B, ANXA1, ANXA11, ANXA2, ANXA7, AP1B1, AP2A1, AP2B1, AP2M1, AP2S1, AP3B1, AP3M1, APBA1, APBA2, APBA3, APBB1, APC, APEX1, APH1A, APOA2, APOD, APOE, APP, APRT, AR, ARAP1, ARCN1, ARF4, ARGLU1, ARHGAP31, ARHGAP5, ARHGDIA, ARID1A, ARID3A, ARID3B, ARIH1, ARIH2, ARK2N, ARL1, ARL8B, ARNT, ARPC4, ARRB1, ARRB2, ARRDC3, ARSJ, ASAH1, ASAP1, ASAP2, ASB7, ASCC3, ASCL4, ASMTL, ASNS, ASPDH, ASRGL1, ATAD2, ATAD3A, ATAD3B, ATF1, ATF2, ATF3, ATF6, ATF7, ATG16L1, ATG9A, ATM, ATP1A1, ATP1A3, ATP2A1, ATP2A2, ATP2B1, ATP5F1A, ATP5F1B, ATP5F1C, ATP5PB, ATP5PF, ATP5PO, ATP6V0D1, ATP6V1A, ATP6V1B1, ATP6V1B2, ATP6V1E1, ATP6V1G1, ATR, ATRIP, ATXN2, ATXN3, AURKA, AURKB, AXL, AZGP1, AZU1, B2M, BACE1, BAG2, BAIAP3, BAK1, BANP, BAP1, BARD1, BARX1, BATF3, BAX, BBS10, BCAP31, BCAS2, BCAS3, BCL10, BCL2, BCL2L1, BCL2L10, BCL2L12, BCL3, BCR, BECN1, BEND4, BEX1, BEX2, BIRC2, BIRC3, BLID, BLM, BLMH, BLNK, BLTP3A, BMI1, BMPR1A, BMPR2, BNIP2, BNIP3, BNIP3L, BOP1, BPIFA1, BRAF, BRAP, BRCA1, BRCC3, BRD2, BRD3, BRD4, BRIP1, BRIX1, BSG, BTAF1, BTBD10, BTBD8, BTK, BTRC, BUB1, BUB1B, BUB3, BYSL, C11orf98, C18orf63, C1QBP, C1orf35, C3, C4B, C5, C5orf24, C7orf25, C8orf33, C9orf78, CA2, CABIN1, CACYBP, CAD, CALD1, CALR, CAMK2D, CAND1, CANX, CAP1, CAPN2, CAPN6, CAPNS1, CAPRIN1, CAPZA1, CAPZB, CARD11, CARD8, CASC3, CASK, CASP1, CASP10, CASP6, CASP8, CASP8AP2, CASP9, CAT, CAV1, CBL, CBLC, CBX3, CBX5, CBX8, CC2D1A, CCAR1, CCAR2, CCDC121, CCDC136, CCDC15, CCDC180, CCDC33, CCDC47, CCDC88C, CCKBR, CCL20, CCNA1, CCNB1, CCT2, CCT3, CCT4, CCT5, CCT6A, CCT7, CCT8, CD14, CD19, CD2, CD247, CD2BP2, CD5, CD74, CDC37, CDC42, CDC5L, CDC73, CDCP1, CDH1, CDH13, CDK1, CDK11A, CDK12, CDK2AP2, CDKN1A, CDKN2A, CDSN, CEACAM5, CEBPB, CENPF, CENPO, CENPV, CEP112, CEP162, CFAP20, CFAP73, CFB, CFL1, CFLAR, CFTR, CGGBP1, CHAF1A, CHAF1B, CHAMP1, CHCHD3, CHD1L, CHD3, CHD4, CHEK1, CHEK2, CHGB, CHLSN, CHTOP, CHUK, CIB1, CIRBP, CITED1, CKAP2, CKAP4, CKAP5, CKB, CKMT1A, CLEC4M, CLIC1, CLSTN3, CLU, CMAS, CMSS1, CMTM6, CNBP, CNOT1, CNPY3, CNTN2, COG6, COMMD1, COP1, COPA, COPB1, COPB2, COPG1, COPS2, COPS3, COPS4, COPS5, COPS6, COPS7A, CORO1C, CPNE1, CPNE2, CPNE3, CPNE6, CPNE7, CPOX, CPSF2, CPSF3, CPSF6, CPSF7, CRB3, CREB1, CREB3, CREB5, CREBBP, CREM, CRIPTO, CRK, CRKL, CRLF3, CRMP1, CRNKL1, CRP, CSDE1, CSE1L, CSF1R, CSF3R, CSNK1A1, CSNK1A1L, CSNK1D, CSNK1E, CSNK2A1, CSNK2A2, CSNK2B, CSRP2, CSTA, CSTB, CTBP1, CTBP2, CTNNA1, CTNNB1, CTNNBL1, CTSB, CTSD, CTSG, CUEDC1, CUL1, CUL2, CUL4A, CUL5, CUX1, CWC15, CWF19L1, CXCL1, CXCL10, CXCL11, CXCL2, CXCL9, CXCR4, CYC1, CYLC2, CYLD, CYP11A1, CYP19A1, CYTH1, DAB2, DACH1, DAP3, DAPK1, DARS1, DAXX, DAZAP1, DAZAP2, DBH, DBN1, DBT, DCAF13, DCAF6, DCAF7, DCC, DCTN1, DCTN2, DCXR, DDAH2, DDB1, DDIT4, DDOST, DDRGK1, DDX1, DDX17, DDX18, DDX20, DDX21, DDX23, DDX24, DDX27, DDX31, DDX39A, DDX3X, DDX41, DDX46, DDX47, DDX49, DDX5, DDX50, DDX52, DDX54, DDX56, DDX6, DEK, DENR, DEPDC5, DES, DGCR2, DHRS7B, DHX15, DHX16, DHX29, DHX30, DHX36, DHX37, DHX40, DHX8, DHX9, DIABLO, DIMT1, DIP2A, DIRAS2, DKC1, DLAT, DLC1, DLD, DLG1, DLG4, DLGAP5, DLST, DMAP1, DNAJA3, DNAJB1, DNAJB4, DNAJC11, DNAJC13, DNAJC6, DNAJC7, DNAJC9, DNM1, DNM2, DNMT1, DNMT3A, DNMT3B, DNMT3L, DOC2B, DPF2, DPM1, DPP4, DPP8, DRG1, DSG2, DSTN, DTX1, DTX2, DUS2, DUSP1, DUSP10, DUSP2, DUSP23, DUSP3, DUSP4, DUSP5, DUSP6, DUSP7, DUSP8, DUSP9, DVL3, DYNC1H1, DYNC1I2, DYNC2H1, DYRK1A, DYRK1B, DZIP1, E2F3, EAF1, EBF3, EBNA1BP2, ECH1, ECHS1, EEF1A1, EEF1B2, EEF1D, EEF1E1, EEF1G, EEF2, EEF2K, EFTUD2, EGFR, EGLN1, EIF1, EIF2A, EIF2AK2, EIF2B1, EIF2B3, EIF2B4, EIF2B5, EIF2S1, EIF2S2, EIF2S3, EIF2S3B, EIF3A, EIF3B, EIF3C, EIF3D, EIF3E, EIF3F, EIF3G, EIF3L, EIF3M, EIF4A1, EIF4A3, EIF4B, EIF4G1, EIF5, EIF5A, EIF5B, EIF6, ELAVL1, ELK1, ELOB, ELP1, EMG1, EP300, EPB41L3, EPB41L5, EPHA5, EPRS1, EPS15, EPSTI1, ERBB2, ERBB3, ERBB4, ERBIN, ERH, ERI3, ERLIN1, ERLIN2, ERN1, ERP44, ERRFI1, ESR1, ESYT1, ESYT2, ETF1, ETFA, EWSR1, EXD2, EXOC4, EXOSC10, EXOSC2, EXOSC3, EXOSC6, EXOSC7, EXOSC8, EXOSC9, EXPH5, EZH2, EZR, FAAP100, FADD, FAHD1, FAM124A, FAM193B, FANCC, FARSA, FARSB, FAS, FASLG, FASN, FAU, FBL, FBP1, FBP2, FBXL15, FBXO11, FBXO22, FBXW7, FCGR2B, FCN2, FEN1, FEZ1, FGFR1, FGFR2, FHL1, FHL2, FHL3, FHOD1, FIGNL1, FIP1L1, FIS1, FKBP1A, FKBP4, FKBP8, FLII, FLNA, FLNB, FLNC, FLOT1, FLOT2, FMR1, FNBP4, FOCAD, FOS, FOSB, FOSL2, FOXA1, FOXA3, FOXC1, FOXC2, FOXD4, FOXE1, FOXG1, FOXH1, FOXI2, FOXK2, FOXL1, FOXM1, FOXP1, FOXP2, FOXP3, FOXP4, FOXQ1, FOXRED1, FOXS1, FRG1, FRMD8, FSAF1, FSTL1, FTH1, FTSJ3, FUS, FXR1, FXR2, G3BP1, G3BP2, GAB1, GAB2, GABARAP, GABARAPL2, GADD45A, GALNT12, GAPDH, GART, GATA1, GATAD2A, GBA1, GBP2, GCN1, GDI1, GDI2, GEMIN4, GEMIN5, GFM1, GFM2, GFPT1, GGA1, GGA2, GGCT, GIPC1, GIT1, GLB1, GLCE, GLDC, GLO1, GLUD1, GMEB1, GMPPA, GMPS, GNAI1, GNAS, GNB1, GNB1L, GNL3, GOLGA2, GOPC, GORASP2, GOT2, GPATCH11, GPC1, GPI, GPS1, GPX4, GRAP, GRB2, GRB7, GREB1, GRIP1, GRK2, GRPEL1, GRWD1, GSK3B, GSR, GSS, GSTK1, GSTP1, GTF2B, GTF2I, GTF3C1, GTF3C5, GTPBP1, GTPBP4, GTSE1, GUSB, GYS1, GYS2, GZMB, GZMH, H1-0, H1-1, H1-10, H1-2, H1-5, H2AC1, H2AC7, H2AC8, H2AX, H2AZ2, H2BC1, H2BC11, H2BC3, H3-3A, H3-4, H4C1, HACD3, HADHA, HADHB, HAP1, HAT1, HBP1, HCFC1, HCLS1, HDAC1, HDAC2, HDAC3, HDAC4, HDAC5, HDAC6, HDLBP, HEATR1, HEATR3, HECW1, HECW2, HEMGN, HERC3, HERC5, HES6, HGS, HIC2, HIF1AN, HIPK2, HIRA, HK1, HK2, HLA-C, HLA-DPA1, HLA-DQA1, HLA-DRA, HMGA1, HMGA2, HMMR, HMOX2, HNRNPA0, HNRNPA1, HNRNPA1L2, HNRNPA2B1, HNRNPA3, HNRNPAB, HNRNPC, HNRNPCL1, HNRNPD, HNRNPDL, HNRNPF, HNRNPH1, HNRNPH2, HNRNPH3, HNRNPK, HNRNPL, HNRNPM, HNRNPR, HNRNPU, HNRNPUL1, HNRNPUL2, HOMER3, HOXB9, HOXC13, HOXC8, HOXD13, HP, HP1BP3, HPF1, HPRT1, HPS6, HRAS, HSD17B10, HSD17B11, HSD17B4, HSD17B8, HSDL2, HSP90AA1, HSP90AB1, HSP90B1, HSPA14, HSPA1A, HSPA1L, HSPA2, HSPA4, HSPA4L, HSPA5, HSPA6, HSPA8, HSPA9, HSPD1, HSPH1, HTT, HYOU1, IARS1, IBA57, ICA1, ICAM1, IDE, IDH3B, IER3, IGF1R, IGF2BP1, IGF2BP2, IGF2BP3, IGLL5, IK, IKBIP, IKBKB, IKBKE, IKBKG, IL13RA2, IL24, IL32, ILF2, ILF3, ILKAP, IMMT, IMP3, IMPDH2, INA, INCENP, ING1, ING2, INPP4A, INSR, IPO8, IPO9, IQGAP1, IRAK1, IRAK2, IRAK3, IRAK4, IRF2BP1, IRF3, IRF7, IRS1, IRS4, ISCU, ISG15, ISG20L2, ISOC1, ITCH, ITGAM, ITGB1, ITGB2, ITGB3, ITGB5, ITGB7, ITM2B, ITSN1, ITSN2, JAK1, JCHAIN, JDP2, JUN, JUNB, JUND, KARS1, KAT2A, KAT2B, KBTBD7, KCNA3, KDM1A, KDM3A, KDR, KHDRBS1, KHSRP, KIF23, KIF2A, KIF3A, KIF5A, KIF5B, KIFAP3, KIFC1, KIFC2, KIT, KLF1, KLF10, KLF4, KLF5, KLK5, KLK6, KLK9, KMT5A, KPNA2, KPNA4, KPNB1, KRAS, KRI1, KTN1, LAMP1, LAMP3, LAMTOR3, LANCL1, LAP3, LAPTM5, LARP1, LARP4, LARP4B, LARP7, LARS1, LAT, LBR, LCK, LCMT1, LCP1, LCP2, LDHA, LDHB, LDLR, LDLRAP1, LEPR, LETM1, LETMD1, LIG3, LIMK1, LMCD1, LMNA, LMNB1, LMNB2, LMO4, LNX1, LNX2, LONP1, LRP1, LRP5, LRPPRC, LRRC40, LRRC47, LRRC59, LRRIQ4, LSG1, LSM12, LSM8, LSP1, LTA, LTF, LUC7L, LUC7L2, LUC7L3, LYAR, LYN, LYPD3, LYZ, MACROH2A1, MACROH2A2, MAD2L1, MAFF, MAGED2, MAGI3, MAGT1, MALT1, MAOA, MAP1A, MAP1B, MAP1LC3A, MAP1LC3B, MAP2K1, MAP2K2, MAP2K3, MAP2K4, MAP2K5, MAP2K6, MAP2K7, MAP3K1, MAP3K14, MAP3K2, MAP3K20, MAP3K3, MAP3K4, MAP3K7, MAP3K8, MAP4, MAP4K2, MAP4K4, MAP7D1, MAP7D2, MAPK1, MAPK10, MAPK11, MAPK14, MAPK3, MAPK6, MAPK7, MAPK8, MAPK8IP1, MAPK8IP2, MAPK9, MAPKAPK2, MAPKAPK3, MAPKAPK5, MAPRE3, MAPT, MARK3, MASP1, MATR3, MAVS, MAX, MB21D2, MBL2, MCCC1, MCCC2, MCM2, MCM3, MCM5, MCM7, MCTS1, MDC1, MDH2, MDM2, MDM4, MECP2, MED12, MED15, MED28, MED4, MEF2A, MEF2C, MEF2D, MEX3B, MEX3C, MFAP1, MFN1, MGST2, MICAL1, MICU2, MIF, MKI67, MKNK1, MKRN1, MLANA, MLH1, MLH3, MLPH, MNMIP1, MOGS, MON1A, MOV10, MPG, MPO, MPP1, MRE11, MRFAP1L1, MRI1, MRPL1, MRPL15, MRPL18, MRPL19, MRPL2, MRPL22, MRPL32, MRPL37, MRPL38, MRPL39, MRPL4, MRPL40, MRPL41, MRPL46, MRPL58, MRPS11, MRPS14, MRPS15, MRPS18A, MRPS18B, MRPS2, MRPS22, MRPS26, MRPS27, MRPS31, MRPS33, MRPS34, MRPS35, MRPS7, MRPS9, MRS2, MSH2, MSH6, MSI1, MT-CO2, MT-CYB, MTA1, MTA2, MTAP, MTDH, MTG2, MTHFD1, MTHFD1L, MTHFR, MTMR1, MTOR, MTPAP, MTREX, MTUS2, MUL1, MYBBP1A, MYBPC3, MYC, MYD88, MYH10, MYH11, MYH14, MYH9, MYL12A, MYL12B, MYL6, MYL6B, MYL9, MYLK, MYLK2, MYO1C, MYO9B, MYOF, MYOZ1, MYRIP, N4BP1, N4BP3, NAA50, NACA, NAGK, NANS, NAP1L1, NAP1L4, NARS1, NAT10, NAV3, NBR1, NCBP1, NCF1, NCK1, NCK2, NCOA1, NCOA3, NCSTN, NDFIP2, NDUFA1, NDUFA10, NDUFA11, NDUFA12, NDUFA13, NDUFA6, NDUFA9, NDUFS3, NDUFS5, NDUFS6, NDUFS8, NDUFV2, NEB, NEBL, NECAB2, NEDD4, NEDD4L, NEDD8, NEDD9, NEFM, NELFB, NELL1, NEMF, NFATC1, NFATC2, NFATC2IP, NFATC3, NFATC4, NFIA, NFIC, NFIL3, NFIX, NFKB1, NFKB2, NFKBIA, NFYA, NHERF1, NHERF2, NIFK, NIPSNAP2, NIT2, NKRF, NKX2-5, NLE1, NMD3, NME5, NMT1, NOC2L, NOC3L, NOC4L, NOD1, NOD2, NOL11, NOL6, NOL9, NOLC1, NOM1, NOMO1, NONO, NOP2, NOP56, NOP58, NOP9, NOSIP, NOTCH1, NPEPPS, NPLOC4, NPM1, NPM3, NR1H2, NR1H3, NR2F1, NR2F6, NR3C1, NRAS, NRDC, NRIP1, NSD3, NSDHL, NSUN2, NSUN5, NTRK1, NUCB1, NUCB2, NUCLEOLIN, NUDC, NUDT16, NUDT16L1, NUDT21, NUP155, NUP58, NUP62, NUSAP1, NXF1, NXN, NXPH3, OAT, ODAM, ODC1, OGT, OLA1, OPTN, ORC5, OSGEP, OSGIN1, OTUB1, P4HB, PA2G4, PABPC1, PABPC4, PABPN1, PAG1, PAICS, PAK2, PAK6, PALB2, PAM16, PARD3, PARD6A, PARP1, PARP10, PARP2, PARS2, PARVB, PASK, PATJ, PAX2, PAXBP1, PBDC1, PBK, PBX2, PC, PCBP1, PCBP2, PCCA, PCCB, PCGF2, PCLO, PCMT1, PCMTD1, PCMTD2, PCNA, PCYT2, PDCD11, PDCD2, PDCD5, PDCD6IP, PDGFRA, PDGFRB, PDGFRL, PDHA1, PDHB, PDHX, PDIA3, PDIA6, PDK1, PDK3, PDLIM1, PDS5A, PDZK1, PEA15, PEBP1, PEBP4, PELI1, PELI2, PELI3, PELO, PELP1, PES1, PFKP, PFN1, PGAM1, PGAM5, PGCKA1, PHACTR3, PHAX, PHB1, PHB2, PHC2, PHF6, PHGDH, PI4K2A, PIAS4, PICALM, PIDD1, PIK3AP1, PIK3C2A, PIK3C2B, PIK3C3, PIK3CA, PIK3CB, PIK3R1, PIN1, PIP, PIP4K2A, PKM, PKN1, PKN2, PKN3, PKP4, PLA2G4A, PLCB3, PLCD1, PLCD3, PLCG1, PLCG2, PLCL2, PLD1, PLEKHJ1, PLEKHO1, PLK1, PLRG1, PLS1, PML, PMPCB, PMS2, PNKD, PNRC1, POLDIP2, POLDIP3, POLH, POLI, POLL, POLR1C, POLR2A, POLR2C, POLR2E, POLR2J, POLR3D, POLRMT, POMP, POP1, POP7, POU5F1, PPA1, PPAN, PPCDC, PPIA, PPIAL4A, PPIB, PPM1A, PPM1G, PPP1CA, PPP1CB, PPP1CC, PPP1R12A, PPP1R12C, PPP1R7, PPP2CA, PPP2CB, PPP2R1A, PPP2R2A, PPP2R3C, PPP2R5C, PPP2R5D, PPP3CA, PPP5C, PPP6C, PRDM14, PRDX1, PRDX2, PRDX3, PRDX4, PRDX6, PRIM2, PRKAB2, PRKAR1A, PRKAR2A, PRKCA, PRKCB, PRKCD, PRKCE, PRKCG, PRKCH, PRKCQ, PRKCSH, PRKCZ, PRKD2, PRKDC, PRMT1, PRMT2, PRMT3, PRMT5, PRPF19, PRPF3, PRPF31, PRPF4, PRPF40A, PRPF6, PRPF8, PRPH, PRPS1, PRPSAP1, PRPSAP2, PRRC2B, PRSS1, PRSS3, PRSS50, PRTN3, PSD, PSEN1, PSEN2, PSENEN, PSIP1, PSMA1, PSMA2, PSMA4, PSMA5, PSMA6, PSMA7, PSMB1, PSMB2, PSMB3, PSMB4, PSMB5, PSMB6, PSMB7, PSMC1, PSMC2, PSMC3, PSMC3IP, PSMC4, PSMC5, PSMC6, PSMD1, PSMD11, PSMD12, PSMD13, PSMD14, PSMD2, PSMD3, PSMD4, PSMD6, PSMD7, PSMD8, PSME3, PSME3IP1, PSME4, PSMG2, PSPC1, PSTPIP1, PTBP1, PTBP2, PTBP3, PTCD3, PTEN, PTK2, PTPMT1, PTPN1, PTPN11, PTPN13, PTPN22, PTPN6, PTPN7, PTPRB, PTPRF, PTPRJ, PTPRR, PUF60, PUM3, PURA, PWP1, PWP2, PYCR1, PYM1, QDPR, QSER1, RAB10, RAB11A, RAB11FIP1, RAB11FIP2, RAB11FIP3, RAB11FIP4, RAB11FIP5, RAB1A, RAB27A, RAB2A, RAB33B, RAC1, RACK1, RAD18, RAD23B, RAD50, RAE1, RAF1, RAI1, RALBP1, RALY, RAN, RANBP1, RANBP2, RANBP9, RANGAP1, RAP1B, RAPGEF2, RARB, RARS1, RASA1, RASAL2, RB1, RBBP4, RBBP6, RBBP7, RBBP8, RBBP8NL, RBCK1, RBL1, RBL2, RBM10, RBM14, RBM15, RBM17, RBM22, RBM25, RBM27, RBM28, RBM34, RBM39, RBM4, RBM4B, RBM5, RBMX, RBMXL1, RBMXL2, RBX1, RCC1, RCC2, RCHY1, RCL1, RCOR1, RDH12, RDX, RECQL, REL, RELA, RELB, RET, REV3L, RFC1, RFC3, RFC4, RFC5, RFTN1, RGPD3, RGS12, RGS2, RGS3, RHOA, RHOU, RICTOR, RIF1, RIGI, RIMS2, RIMS3, RING1, RIPK1, RIPK2, RIPK3, RMC1, RNF11, RNF111, RNF113A, RNF114, RNF19A, RNF31, RNGTT, RNH1, RNMT, RNPS1, RO60, ROBO2, RORC, RPA1, RPA2, RPA3, RPF2, RPH3A, RPL10, RPL10A, RPL10L, RPL11, RPL12, RPL13, RPL13A, RPL14, RPL15, RPL17, RPL18, RPL18A, RPL19, RPL21, RPL22, RPL23, RPL23A, RPL24, RPL26, RPL26L1, RPL27, RPL27A, RPL28, RPL29, RPL3, RPL30, RPL31, RPL34, RPL35, RPL35A, RPL36, RPL36A, RPL37A, RPL38, RPL4, RPL5, RPL6, RPL7, RPL7A, RPL7L1, RPL8, RPL9, RPLP0, RPLP1, RPLP2, RPN2, RPP14, RPP30, RPRD2, RPS10, RPS11, RPS12, RPS13, RPS14, RPS15, RPS15A, RPS16, RPS17, RPS18, RPS19, RPS2, RPS20, RPS23, RPS24, RPS25, RPS26, RPS27A, RPS27L, RPS28, RPS29, RPS3, RPS3A, RPS4X, RPS5, RPS6, RPS6KA1, RPS6KA2, RPS6KA3, RPS6KA5, RPS6KA6, RPS6KB2, RPS7, RPS8, RPS9, RPSA, RPUSD3, RRBP1, RRP1, RRP12, RRP15, RRP1B, RRP7A, RRS1, RSL1D1, RTCA, RTCB, RTRAF, RUVBL1, RUVBL2, RXRA, RXRG, RYBP, S100A14, S100A8, SAFB, SALL2, SAR1A, SARS2, SART1, SART3, SATB1, SATB2, SBSN, SCAF8, SCAND1, SCARB2, SCFD1, SCGB2A2, SCLT1, SCNN1A, SCNN1B, SCNN1G, SDHA, SDHB, SEC23A, SEC24C, SEC24D, SEH1L, SEMG1, SEMG2, SENP3, SERBP1, SERPINA4, SERPINB5, SERPINH1, SET, SETD7, SETX, SF1, SF3A1, SF3A2, SF3A3, SF3B1, SF3B2, SF3B3, SF3B4, SF3B6, SFN, SFPQ, SFRP4, SFSWAP, SFXN1, SGK1, SGK3, SGO1, SGO2, SGPL1, SGTA, SH2B1, SH3BP2, SH3GL2, SH3GL3, SH3GLB1, SH3KBP1, SH3RF1, SH3RF3, SHARPIN, SHC1, SHC2, SHC3, SHMT1, SHMT2, SIN3A, SIRAL1, SIRT1, SIRT6, SIX4, SKIC8, SKIL, SLC1A5, SLC22A5, SLC25A1, SLC25A10, SLC25A11, SLC25A12, SLC25A13, SLC25A19, SLC25A22, SLC25A3, SLC25A4, SLC25A5, SLC25A6, SLC32A1, SLC33A1, SLC3A2, SLC40A1, SLC4A1AP, SLF1, SLMAP, SMAD1, SMAD2, SMAD3, SMAD4, SMAD5, SMAD6, SMAD7, SMAD9, SMAP1, SMARCA1, SMARCA2, SMARCA4, SMARCB1, SMARCC1, SMARCC2, SMARCD1, SMARCD2, SMARCE1, SMC1A, SMC2, SMC3, SMC4, SMCHD1, SMN1, SMPD1, SMS, SMU1, SMURF1, SMURF2, SNAI1, SNAP91, SNCG, SND1, SNRNP200, SNRNP35, SNRNP40, SNRNP70, SNRPA1, SNRPB, SNRPB2, SNRPD1, SNRPD2, SNRPD3, SNRPE, SNW1, SNX1, SNX18, SNX6, SNX9, SOAT1, SOCS1, SOCS3, SORL1, SORT1, SOS1, SOX2, SP1, SPAG9, SPART, SPDYA, SPECC1L, SPHK1, SPI1, SPOUT1, SPRR1A, SPRR2D, SPRY2, SPSB2, SPTAN1, SPTLC1, SQSTM1, SRBD1, SRC, SRCAP, SRI, SRP14, SRP68, SRP72, SRPK1, SRPK2, SRPRA, SRPRB, SRRT, SRSF1, SRSF10, SRSF11, SRSF2, SRSF3, SRSF4, SRSF5, SRSF6, SRSF7, SRSF9, SSB, SSBP1, SSR1, SSR3, SSR4, SSRP1, SSU72, ST13, ST14, STAM, STAM2, STAMBP, STAT1, STAT3, STAT5A, STAU1, STEEP1, STIM1, STIP1, STK11, STK16, STK25, STK40, STOML2, STON2, STRAP, STS, STX17, STX18, STXBP4, SUMO1, SUMO2, SUMO3, SUPT16H, SUV39H1, SYK, SYMPK, SYNCRIP, SYNE2, SYNGR3, SYNJ1, SYPL2, SYT11, SYT2, SYT5, SYTL2, SYTL3, TAB1, TAB2, TAB3, TAF1, TAF1D, TALDO1, TANK, TARDBP, TARS1, TARS2, TARS3, TAX1BP1, TBC1D4, TBK1, TBKBP1, TBL2, TBL3, TBP, TBR1, TCAP, TCERG1, TCF4, TCF7, TCOF1, TCP1, TERF2, TERF2IP, TES, TEX10, TF, TFAM, TFAP2A, TFB1M, TFCP2, TFIP11, TFPI2, TFRC, TGFB1, TGFBR2, TGIF1, TGM2, TGOLN2, THOC2, THOC6, THRSP, THYN1, TICAM1, TICAM2, TIMM23B, TIMM50, TIMMDC1, TIMP3, TIRAP, TJP2, TK1, TKT, TLN2, TLR2, TLR3, TLR4, TLR5, TMCO1, TMED1, TMED10, TMEFF1, TMEM109, TMEM139, TMEM214, TMLHE, TMOD1, TMPO, TNF, TNFAIP3, TNFRSF14, TNFRSF1A, TNFSF10, TNFSF12, TNFSF13, TNIP1, TNIP2, TNK1, TNNI2, TNNI3, TNNT1, TNPO3, TNS1, TNS2, TNS3, TOLLIP, TOMM20, TOMM22, TOP1, TOP2A, TOP2B, TOPBP1, TOPORS, TP53, TP53BP2, TP63, TP73, TPM1, TPM3, TPP1, TPR, TPX2, TRA2B, TRADD, TRAF1, TRAF3, TRAF3IP2, TRAF4, TRAF5, TRAF6, TRAP1, TRAPPC13, TRIB1, TRIB2, TRIM25, TRIM28, TRIM33, TRIM38, TRIM39, TRIM63, TRIM72, TRIP10, TRIP12, TRIR, TRMO, TRMT1L, TRMT2A, TRMT6, TRMT61A, TRO, TRPC4AP, TRRAP, TSC22D1, TSG101, TSGA10, TSLIG3A, TSLIG3B, TSR1, TSSC4, TTF2, TTK, TTLL7, TTN, TTR, TUBA1A, TUBA1B, TUBA1C, TUBA4A, TUBB, TUBB1, TUBB2A, TUBB2B, TUBB3, TUBB4A, TUBB4B, TUBB6, TUBG1, TUBGCP2, TUFM, TUFT1, TWIST1, TWNK, TXN, TXNDC5, TXNIP, TYK2, U2AF2, U2SURP, UBA1, UBA52, UBAP2L, UBASH3A, UBASH3B, UBB, UBC, UBE2B, UBE2D1, UBE2D2, UBE2D3, UBE2I, UBE2K, UBE2L3, UBE2M, UBE2N, UBE2O, UBE2R2, UBE2V1, UBE2W, UBP1, UBQLN1, UBR4, UBR5, UFD1, UFL1, UFM1, UHRF1, UMPS, UNC119, UPF1, UPF2, UPF3B, UQCR10, UQCRC1, UQCRC2, UQCRFS1, UQCRH, URB1, USHBP1, USP10, USP11, USP15, USP2, USP39, USP4, USP5, USP7, USP9X, UTP14A, UTP15, UTP4, UVRAG, UXT, VAPA, VAPB, VARS1, VASP, VAV1, VCP, VDAC1, VDAC2, VIM, VIRMA, VN1R5, VPS28, VPS35, VPS45, VRK1, VRK3, VTN, WARS1, WASL, WBP11, WDCP, WDR1, WDR18, WDR3, WDR36, WDR43, WDR45B, WDR46, WDR5, WDR82, WDR83, WIPF1, WRN, WRNIP1, WTAP, WWC1, WWC2, WWOX, WWP1, WWP2, XAB2, XIAP, XPNPEP1, XPNPEP3, XPO1, XPO7, XPOT, XRCC1, XRCC3, XRCC5, XRCC6, XRN1, XRN2, XYLT1, YAP1, YARS1, YARS2, YBX1, YBX3, YEATS4, YME1L1, YTHDC2, YTHDF1, YTHDF2, YWHAB, YWHAE, YWHAG, YWHAH, YWHAQ, ZBP1, ZBTB10, ZBTB21, ZBTB35, ZC3H11A, ZC3H12A, ZC3H15, ZC3H7B, ZC3HAV1, ZC3HAV1L, ZCWPW1, ZFAND5, ZFR, ZFYVE9, ZG16B, ZMYND11, ZNF207, ZNF219, ZNF282, ZNF326, ZNF512B, ZNF579, ZNF592, ZNF593, ZNF638, ZNF687, ZNF746, ZNF768, ZNF775, ZNHIT1, ZRANB1, ZYX
